Source: Rummagene, which extracts columns of genes from supplementary tables. Genes are given as human symbols even where the study used another organism, and not in the table's order.

Genes (30): ABCA1, ABCB11, ABCC2, ABCC3, ABCG5, ABCG8, ACAT2, BAAT, CCL20, CD36, CYP27A1, CYP3A4, GAPDH, GUSB, HNF4A, INSIG1, LCAT, LDLR, NR1H4, NR1I2, PPARA, PPARD, SCARB1, SLC10A1, SLC51B, SLCO1B1, SQLE, SREBF1, UGT1A1, UGT2B4
Column: 204_2024_3814_MOESM1_ESM.docx-0-Gene_name

Genes (26): ABCA1, ABCB11, ABCC2, ABCC3, ABCG5, ABCG8, ACAT2, BAAT, CCL20, CD36, CYP27A1, CYP3A4, GAPDH, GUSB, INSIG1, LCAT, LDLR, NR1H4, NR1I2, SCARB1, SLC10A1, SLCO1B1, SQLE, SREBF1, UGT1A1, UGT2B4
Column: 204_2024_3814_MOESM1_ESM.docx-0-Protein_name

Genes (17): ABCA1, ABCB11, ABCC2, ABCC3, ACAT2, APOA1, BAAT, CYP27A1, CYP3A4, CYP7A1, LCAT, LDLR, SCARB1, SLC51B, SQLE, SULT2A1, UGT1A1
Column: 204_2024_3814_MOESM4_ESM.xlsx-Gene_Expression_1-Gene

Genes (14): ANXA10, ARG1, CCL20, CD36, FASN, HNF4A, INSIG1, NR0B2, NR1H4, NR1I2, PPARA, PPARD, SLCO1B1, SREBF1
Column: 204_2024_3814_MOESM4_ESM.xlsx-Gene_Expression_2-Gene; 204_2024_3814_MOESM4_ESM.xlsx-Gene_Expression_2-Gene_1

Paper: PMC11402862
